Paper: PMC13664898
Source: Rummagene, which extracts columns of genes from supplementary tables. Genes are given as human symbols even where the study used another organism, and not in the table's order.

Column: v1.xml-Table_3-Gene; v1.xml-Table_4-Gene
Genes (10): APOBEC3H APOBEC3F APOBEC3C APOBEC3D APOBEC1 APOBEC3A APOBEC3B APOBEC2 APOBEC3G APOBEC4
